Paper: PMC8091489
Gene lists read by software from the paper's tables and supplementary files (Rummagene). Names were converted to human gene symbols, whatever the organism studied; row order is not kept.

Column: main.nxml--Gene_name
Caption: HPV-positive cervical cancer tissues compared with HPV-negative cervical cancer tissues and normal control tissues (**Table 3**)  Upregulated differentially expressed genes specifically in HPV-negative cervical cancerPRAMEHMGA2MT1GSBK1ETV4SLC7A5MEX3APLS1TM7SF2RHPN1PYCR1SLC19A1CHD7TTYH3HSPH1SLC25A13NIPSNAP1
Genes (17): SLC25A13, TM7SF2, MEX3A, PYCR1, HSPH1, HMGA2, PRAME, TTYH3, SLC19A1, MT1G, PLS1, RHPN1, SLC7A5, NIPSNAP1, ETV4, SBK1, CHD7

Column: main.nxml--Gene
Genes (12): ETV4, PYCR1, HMGA2, PLS1, SLC19A1, NIPSNAP1, TTYH3, TM7SF2, PRAME, GAPDH, MEX3A, SBK1
